Paper: PMC7680043
Gene lists read by software from the paper's tables and supplementary files (Rummagene). Names were converted to human gene symbols, whatever the organism studied; row order is not kept.

Column: main.nxml--Members_of_module_except_disease_gene
Caption: genes might be related to disease genes and contribute to aggravating the disease condition. **Table 13**  Maximum number of common pathways shared between non disease gene and disease geneMX1CXCL9IRF7EIF2AK2IRF9CXCL3OAS2CXCL2ICAM1FOSBCL2JUNNFKB1NFKBIACD40LGTRADDPIK3R5LIFR
Genes (10): TRAF2 POLD1 IRF3 HRAS EP300 POLD4 MAPK8 TRADD RPA2 POLD3

Column: main.nxml--Related_genes_in_module
Genes (7): IRS2 CCL3L3 LIFR IFNL2 CXCR4 CXCL8 CNTF

Column: main.nxml--New_biomarkers
Genes (18): RPA2 CXCL1 PIK3CD IL12B POLD4 MYD88 IFIH1 EP300 OAS3 FASLG STAT2 CDKN1A CCR1 OAS1 MAPK8 CCR5 IKBKE TRAF2

Column: main.nxml--New_biomarkers_1
Genes (18): CD40LG ICAM1 IRF9 NFKB1 BCL2 NFKBIA LIFR PIK3R5 CXCL9 CXCL3 JUN FOS IRF7 MX1 EIF2AK2 TRADD OAS2 CXCL2
